Source: Rummagene, which extracts columns of genes from supplementary tables. Genes are given as human symbols even where the study used another organism, and not in the table's order.

Genes (28): OSBPL2, IFT81, PLPP1, FBXO42, MRPL21, CD160, INTS7, GCAT, RACK1, LILRA3, RBM4B, POLD2, FAM153A, SUV39H1, ZNF444, ANKRA2, ACOT9, RNPS1, KRT17, IL18BP, SDHAF4, TPK1, ADAMTS18, PCYOX1, SORD, VEGFA, CORO1C, PRKAA1
Column: JEM_20201006.nxml--ORF
Caption: depleted in Venus− cells. This resulted in the identification of 28 putative LACC1 interactors (**Table 2**)  List of interactors derived from proteomic assayPre-sorted cellsSDHAF4VEGFIL18BPKRT17PPAP2ATPK1RNPS1OSBPL2CD160RACK1CDV1ADAMTS18NY-REN-7SORDZNF444POLD2SUV39H1ACOT9GCATPCYOX1CORO1CFBXO42C1orf73PRKAA1LILRA3MRPL21ANKRA2RBM30

Paper: PMC7901146
